Paper: PMC11796412
Gene lists read by software from the paper's tables and supplementary files (Rummagene). Names were converted to human gene symbols, whatever the organism studied; row order is not kept.

Column: mbio.02361-24.nxml-TABLE_2-Unnamed_0; mbio.02361-24.nxml-TABLE_3-Gene
Genes (17): RIGI CXCL10 TGFB1 IL2 STAT2 IFNG STAT3 IFNB1 CCL2 IL4 TSLP SOCS3 IFNL3 IL6 MAB21L3 STAT1 IL17A

Column: mbio.02361-24-s0003.pdf-0-Unnamed_0
Genes (16): STAT1 IFNB1 IL17A STAT3 IFNL3 IL4 IFNG CXCL10 SOCS3 IL2 GAPDH CCL2 STAT2 TGFB1 IL6 RIGI
